Source: Rummagene, which extracts columns of genes from supplementary tables. Genes are given as human symbols even where the study used another organism, and not in the table's order.

Genes (13): ARHGEF26, AVPR2, CREBBP, DBR1, EDA2R, ENOX2, F8, FOXO6, GPR101, PGBD2, PLCH2, TAS2R31, ZNF417
Column: JEM_20231725_TableS1.docx-0-Gene

Paper: PMC11256911
